Paper: PMC10299808
Source: Rummagene, which extracts columns of genes from supplementary tables. Genes are given as human symbols even where the study used another organism, and not in the table's order.

Column: Table_1.xlsx-Table_S3-genus_Butyricicoccus
Caption: Click here for additional data file
Genes (39): TM9SF2, NEMP2, MFSD6, MIER1, GPR183, GLS, KIAA0232, RNF6, DNAI4, FMNL2, ANKAR, CDK8, PMS1, SORCS2, DYNLT5, ASNSD1, STAT1, NAB1, WDR75, SGIP1, ATP8A2, CTBP2, CLYBL, STAT4, ORMDL1, SHISA2, SLC35D1, RASL11A, HTRA3, AFAP1, DOCK9, TRMT44, IL23R, AKAP19, PTPRN2, HIBCH, STAM2, INPP1, BCCIP

Column: Table_1.xlsx-Table_S3-genus_Ruminiclostridium9
Caption: Click here for additional data file
Genes (30): KCTD15, GABARAPL1, TGM3, KLRC4, ZNF496, SIRPD, STK35, CLEC12A, CLEC9A, KLRC3, CLEC1A, SIRPB1, TAS2R14, KLRC1, EIF2S3B, PRR4, OR2W3, KLRF1, TRIM58, KLRC4-KLRK1, LSM14A, CLEC12B, STYK1, ZNF124, MAGOHB, SGCZ, KLRC2, GCSAML, KLRD1, NLRP3

Column: Table_1.xlsx-Table_S3-family_Porphyromonadaceae
Caption: Click here for additional data file
Genes (17): FAM241B, COL13A1, PRF1, FCN1, GREM2, MRPS2, PRKCA, AXIN2, PPP1R26, AUTS2, MIPEP, HKDC1, PTPRG, RGS7, CEP15, KCNH5, CEP112

Column: Table_1.xlsx-Table_S3-genus_LachnospiraceaeUCG008
Caption: Click here for additional data file
Genes (30): NAV2, STK39, BCKDHB, RNF169, KLHL35, TIFA, CRISPLD2, MFF, ZNF644, SPCS2, SH3BGRL2, TTK, MRPL48, XRRA1, LRRC8B, COL4A3, RPS3, ANK2, KLHL36, ZDHHC7, PGM2L1, ELOVL4, AGFG1, LARP7, KLF13, KIAA0513, RAB6A, PAAF1, ATP2C2, ZDHHC13

Column: Table_1.xlsx-Table_S3-genus_Fusicatenibacter
Caption: Click here for additional data file
Genes (76): HMGCL, ENTPD6, TSFM, ZNF786, PRICKLE2, NINL, LDLRAP1, MBD6, XPNPEP1, DUSP5, FAM204A, BACE2, ZNF212, CUL1, VCF1, SMC3, MX1, RAE1, ZNF398, RCAN3, PDIA4, SLC39A11, MX2, AEN, ZNF282, DOCK10, COG1, ABHD12, AVIL, FAM3B, PMEPA1, GINS1, NANP, EEF1AKMT3, ACSS1, CASS4, CTDSP2, SFXN4, CST7, CLIC4, ARHGAP9, MSR1, NAPG, PYGB, NCMAP, SRRM1, NANOS1, RHD, SPO11, RFWD3, ZNF425, TSPAN31, ZNF783, RUNX3, ATP23, PSMD7, OS9, MTNAP1, ZNF467, TUSC3, MXI1, STAC3, ELOA, STPG1, RBM38, MARCHF9, NIPAL3, CACUL1, GCNT7, NYAP2, ZNF337, BMP7, INHBE, APMAP, FUCA1, BAG3
